Paper: PMC11367773
Gene lists read by software from the paper's tables and supplementary files (Rummagene). Names were converted to human gene symbols, whatever the organism studied; row order is not kept.

Column: 13039_2024_Article_690.nxml-Table_2-Genes
Genes (6): CARS2, CDON, GALNT2, MEF2C, TBC1D24, TRAPPC6B
